Source: Rummagene, which extracts columns of genes from supplementary tables. Genes are given as human symbols even where the study used another organism, and not in the table's order.

Genes (9): MRI1 SMIM23 COL1A2 ENPP6 HDDC3 ZNF322 ZNF33B GXYLT1 TPO
Column: 13148_2019_Article_699.nxml--Gene_name
Caption: the 4475 ACPA-associated DMCs identified through ordinal model analyses in model IV, there were **3**  Results of top ACPC-associated DMRs separated into those where there was a SNP influencing methylation levels nearby (gDMRs) and those where a nearby associated SNP (ngDMRs) was not foundZNF33BLINC00454MRI1ENPP6GXYLT1MIR6880LINC01252ZNF322SMIM23HDDC3LOC101927045TPOLINC01598LOC654342COL1A2LINC00221

Genes (488): STX2 CDCA4 PCDHB8 GOLGA8F SLC39A4 PRMT2 ACTRT2 NTN1 TRIM51 MTSS1 MLPH GRIN2A MADCAM1 ZNF713 SLITRK5 PF4 RIIAD1 MYLIP BEGAIN OR1F1 GPR132 RAD51B FBRSL1 PCDHA13 CRISPLD2 CLSTN1 ZNF790 CCDC7 APBB2 HAPLN4 VPS28 SKA1 TPPP ZNF33B RHOJ LEP MGST2 FAM90A1 FRG2B ENO1 ZFHX3 ZNF322 PCDHGB6 WARS1 ADGRL1 HLA-C NSMF FCER2 ANKH TAGLN2 CLDN3 CARD11 PCDHGB3 TAS1R2 ZFP37 PIWIL1 ZNF789 SDK1 PHYKPL PAK4 PCDHGA10 SYNGR1 ARRB2 PCDHGA11 ARC NPAS3 SBNO2 SPRED2 GOLGA7 SGSM1 CXCL1 IGSF10 PCDHGA3 DDX18 ALKAL2 CLIP4 ABTB3 CYP2F1 PSMD5 TPO CGNL1 NUP42 SLC43A2 BCAS4 PCDHGB2 GSPT1 OLIG2 HTRA3 MAPK9 YBEY SPAG1 SORD RFLNB SARAF TTC34 ETV3 IFNAR2 LHX8 PPP1R18 GXYLT1 STAC PLEC RTEL1 ZNF2 UGT2B10 ZNF750 INAVA HSPA2 ARHGAP39 NAV1 ACP3 HSPA1B RBFOX3 INPP5A NXPH2 LY75-CD302 ACADM TUBB6 RALGAPA2 TMC7 HDIP1 CAMTA1 ANKRD30B FRG1 FRG2 ZFYVE28 KIF26A ADGRL2 NLN MYOG ROPN1B SPATC1L PCDHB6 TMEM150B FGD2 MYT1L HIVEP3 RAE1 CAND2 TBC1D16 PCDHB15 GLS2 ANKRD62 PCDHA12 ALX4 TRIM29 PDHA2 TCFL5 ZNF835 ZNF697 FAAP20 MLC1 GM2A HES7 YDJC SASH1 WDR27 HIPK4 CLIC6 ZNF726 SLC17A3 SPMAP1 NUP210L MGAT3 RASSF3 MAP2K3 LINGO1 CMA1 PSMD11 OCA2 MRPL21 SLC15A4 C2orf69 EPAS1 GMPR GAS6 VIPR2 ZNF808 CPT1A TRIM21 NKX1-1 CYP2D7 LRCOL1 PHLDA2 MAP3K7 TCHH RASA3 AQP12A PCDHB16 KRABD1 CCSAP SESTD1 TEX29 PDXDC1 PGCKA1 NCAPG2 ALPI KCNJ6 LGI2 DYNC2I1 SIAH3 LDLRAD4 IQSEC3 ARHGAP35 UBAC1 ABHD17A TRIM6 ZNG1E SNX29 PCDHGA5 DPEP1 PRR16 GPR88 TDRP GADD45B RPL23 DUSP19 MPP7 HOMER2 TMEM98 PCDHB3 KIF25 SF3A3 WDR38 GABRA5 PITPNM3 HLA-DRB1 KCNK17 ALDH8A1 DIRAS3 PCDHB11 CALHM6 DHRS4L2 TAF1B CCDC144A PCDHGB4 LPAR1 EIF2B3 IL12RB1 NALCN CIMAP1B PCDHA3 PLPP6 ACOT4 FBXO45 PCDHGA2 AFAP1L1 DCDC2C HABP2 B4GALNT3 ANKLE2 HOOK2 TNFSF14 OPCML DPYSL3 ENPP6 SPDYC OR2L13 TBCD NOM1 KCNG2 CDHR3 PCDHA8 HOXB1 NEK9 MAP3K9 VAMP3 TMEM121 ZCCHC14 IL2RB KCNS1 TFCP2L1 PCDHB9 LEMD3 ENPP7 LMO1 SLC6A6 UST CLDN10 BHLHA15 DNAH5 GIMD1 ARHGAP8 HSPB1 DMRT2 SLC38A4 KCNJ10 SPATA33 APOBEC3A SURF6 PLA2G4E ANKRD9 GNAS RFPL2 ARRDC2 LRRC24 IGHMBP2 BHLHE23 FREM1 ARHGAP21 SLC6A3 STK32C ZMYM1 ENPEP SPRTN PLK5 SLC35F3 GGN CACNA1I TIGAR MAP3K6 BTBD8 ALOX5AP LPAR5 PCDHA5 KLF17 CCDC127 MYCBPAP H2BC3 AHRR UQCRHL SSUH2 NLRP2 SACK1A OR6S1 CSGALNACT1 HDDC3 KCNN3 RPTN MRI1 SRGAP2C ST6GALNAC2 RGMA TRAF3IP2 MIMS2 HACE1 PRR23E TP53TG3B SLC17A9 NFATC1 ITIH5 PCDHB7 CAAP1 AJAP1 FCGR2A TMPRSS15 KBTBD6 TPST2 FAM53A OR7C2 STOX2 LONRF2 LHX6 FMN1 DDX43 DYNLT5 SCRN2 SLC6A18 RIMBP2 NFKBIA PCDHA7 TYW2 LRMDA CAMKK1 EGR2 DIP2C ZNF132 HLA-F NCBP1 CXCR4 COL1A2 ISG20 CCDC8 RNF130 ICAM5 CYB5A RIBC2 RGPD5 PLXNA2 CIROZ PAX7 SLC25A51 TMEM200C IFFO2 PXDN GPR35 MOBP UTF1 GJA3 EEPD1 DNAH6 PCDHA4 MCF2L PCDHGA6 HLA-E RND3 CYP4V2 SSTR5 FTCD MRPL28 GDF7 SMIM23 MYOM2 TP53TG3D PCF11 NPTX2 PALM TNFRSF13B ODF1 TSNARE1 CBFA2T3 POTEA ANO7 PCDHGB5 CCSER2 CGB1 ERCC5 SOCS3 CSF2 RNF213 HLA-G SERPINA2 ZNF718 MYO18B CACNA2D4 MPND RGPD3 GPC6 THAP4 DENND2D LASP1 SLC9D1 NTSR1 OR2B11 ARL11 TEAD4 SMYD3 AMZ1 EFHB PDE1C PRKAR1A SUSD2 LRRC27 EIF2AK4 PTH2R NFIB ERICH1 GCNT2 BCAT1 URB2 PCDHB10 PCDHA1 TEKT4 SAYSD1 ADAMTSL1 D2HGDH KIT OR56A3 SHE BTBD17 SCIN CPEB4 DCTD PCDHGA1 HERPUD2 CDC34 MATN4 ITGB1BP1 PCDHGA12 CDK5R1 ZC3H18 APCDD1 KDM4E KRTAP5-11 RPH3AL MBOAT1 RIMS1 TARBP1 GRIN1 LSP1 ZNF80 APOBEC1 MMP17 IL17REL PAX8 GLB1L PHACTR3 SFT2D3
Column: 13148_2019_699_MOESM5_ESM.xlsx-Table_S4-Unnamed_10
Caption: number of DMCs and DMRs identified. After adjusting for blood cell heterogeneity (model II), 129**5**  Table S1. Results of DMCs from ACPA Positive vs. Negative comparison after blood composition adjustment. (XLSX 408T1 kb)

Genes (45): NTM PCDHGB6 IRAK1BP1 ZNF486 SELENOW CRP CIMAP1B POLD4 CEBPG TTYH3 SMARCAL1 PCDHGB4 ZNF681 ICAM5 D2HGDH ASPSCR1 DYNC2I1 PHYKPL DAB2IP TRPM5 NINL RGPD5 LRRC27 FRMD4B FEZF1 TNNI3 PTGR3 DTX2 EDAR MLLT1 IRF9 KCNG1 PAPOLA SLC19A1 GPC5 UCK1 PRDM7 DNAJC5B NKX6-2 PCDHA6 LRTM1 ANKRD55 NAV2 SMYD2 ZNF718
Column: 13148_2019_699_MOESM5_ESM.xlsx-Table_S6-Unnamed_8

Genes (52): APOBEC1 ALPP AKT1 D2HGDH TRPM5 LRPPRC ZNF717 SOX18 CPT1C FAM171A2 PCDHGB6 IRF9 ZNF486 SERPINB6 LRTM1 PSG4 TNNI3 PCDHB15 DAB2IP FRRS1 IRAK1BP1 MLLT1 PCDHGA8 PCDHA6 LGR6 UTS2 APOB ICAM5 PRDM7 PCDHGB4 SMARCAL1 PRNP MMP21 ARHGAP35 NAV2 PCDHA8 PCDHB12 RGPD5 TXNDC2 ZNF718 FTCD CIMAP1B PTGR3 BNIP3 PAPOLA FGFR2 SLC19A1 LYPD5 GPC5 KRTAP5-1 ZNF681 ARL11
Column: 13148_2019_699_MOESM5_ESM.xlsx-Table_S7-Unnamed_10

Paper: PMC6668183
